Source: Rummagene, which extracts columns of genes from supplementary tables. Genes are given as human symbols even where the study used another organism, and not in the table's order.

Genes (65): ADAMTS3, AFM, AFP, ALB, AMBN, AMTN, ANKRD17, AREG, ART3, BTC, CABS1, CCDC158, CCNG2, CCNI, CDKL2, CENPC, COX18, CSN1S1, CSN2, CSN3, CXCL10, CXCL11, CXCL9, DCK, ENAM, EPGN, EREG, G3BP2, GC, GNRHR, GRSF1, JCHAIN, MOB1B, MTHFD2L, NAAA, NPFFR2, NUP54, ODAM, PARM1, PPBP, PPEF2, RASSF6, RCHY1, RUFY3, SCARB2, SDAD1, SHROOM3, SLC25A16, SLC4A4, SOWAHB, STAP1, STBD1, SULT1B1, SULT1E1, THAP6, TMPRSS11A, TMPRSS11D, TMPRSS11E, TMPRSS11F, UBA6, UGT2A1, UGT2A3, USO1, UTP3, YTHDC1
Column: 12711_2016_257_MOESM5_ESM.xlsx-CM1-Unnamed_9; 12711_2016_257_MOESM5_ESM.xlsx-CM4-Unnamed_9; 12711_2016_257_MOESM5_ESM.xlsx-CM6-Unnamed_9; 12711_2016_257_MOESM5_ESM.xlsx-kg_milk-Unnamed_9; 12711_2016_257_MOESM5_ESM.xlsx-kg_protein-Unnamed_9; and 1 more

Paper: PMC5072345
